Paper: PMC4177372 (part 2 of 4)
Source: Rummagene, which extracts columns of genes from supplementary tables. Genes are given as human symbols even where the study used another organism, and not in the table's order.

Column: 1868-7083-6-18-S8.xlsx-S_7-Unnamed_3
Caption: DMRs; 111 genes (Additional file 7: Table S6) were hypermethylated in a CGI alone (10**8**)  Additional file 8: Table S7PC-related hyper-DMRs and the involved genes that were affected via CGI shores alone  Click here for file
Genes (1158): A4GALT, AADAT, AAR2, ABCC5, ABCD1, ABHD1, ABHD13, ABI1, ACAA2, ACAN, ACER2, ACOX1, ACSL1, ACTL6B, ACTL7B, ACTMAP, ACVR1C, ADAM11, ADAM9, ADAMTS1, ADAMTS18, ADAMTSL2, ADAP2, ADAT3, ADHFE1, ADSL, AFAP1L1, AHCY, AHDC1, AIF1L, AIFM2, AKAP3, AKAP5, ALYREF, ANAPC7, ANKH, ANKRD13A, ANKRD17, ANKRD26, ANKRD46, ANKS1A, ANKS1B, ANKZF1, AP1S3, AP2A1, APPL1, APTX, AQP11, AQP3, AQP4, ARHGAP10, ARHGAP42, ARHGAP9, ARHGEF16, ARHGEF26, ARL2BP, ARMC5, ARMH1, ARMH3, ARPC1B, ARPC3, ARPP19, ARRDC1, ARSA, ARVCF, ASAH1, ASH2L, ASL, ATF5, ATG10, ATG9A, ATN1, ATOH1, ATP13A1, ATP1B2, ATP2C2, ATP6V0C, ATP6V0D1, ATP6V1H, ATRNL1, AUH, AUP1, B3GNT4, B4GALT2, BAG2, BAZ1A, BBS2, BCL6, BCL7B, BEX1, BLCAP, BLOC1S2, BLTP3A, BLVRB, BMP3, BORCS5, BRAT1, BRD3OS, BRD9, BRI3BP, BSN, BSX, BTN1A1, C11orf87, C17orf75, C19orf44, C1QL4, C1QTNF1, C1QTNF4, C1orf115, C1orf198, C1orf50, C2CD4B, C2orf68, C9orf40, CAAP1, CABYR, CACNG2, CACNG7, CACYBP, CALR3, CAP1, CAPN5, CASP2, CAT, CATSPER2, CATSPERZ, CAVIN1, CBFB, CBX2, CCBE1, CCDC102A, CCDC110, CCDC117, CCDC13, CCDC177, CCDC57, CCDC82, CCDC88A, CCDC92, CCDC93, CCHCR1, CCNJL, CCNL2, CCSER1, CCT5, CD70, CDC16, CDC20, CDC50A, CDC73, CDCA2, CDH11, CDK20, CDS2, CENPT, CEP41, CEP68, CERKL, CERS5, CFAP20, CFAP251, CFAP276, CFAP300, CFAP92, CGREF1, CHAF1B, CHCT1, CHFR, CHMP2A, CHN2, CHP2, CHRD, CHRNA3, CHRNA4, CHST8, CIMIP6, CITED1, CITED4, CKAP2L, CLDN3, CLEC2L, CLIC4, CLIP1, CLTA, CMTM6, CNDP2, CNIH3, CNPY3, CNTN1, COG4, COL12A1, COL15A1, COL16A1, COL4A3, COL9A3, COMTD1, COX15, COX5A, CPXM1, CRABP1, CRACR2A, CRIPTO, CRLF3, CRMP1, CSAD, CSRP1, CTIF, CTRL, CUL2, CUX2, CWF19L1, CWF19L2, CXXC1, CXXC5, CYFIP2, CYP20A1, CYP2A13, CYRIB, DAB2, DACH2, DACT1, DAP, DBNL, DBX1, DBX2, DCAF7, DCC, DCTN1, DCTN5, DDHD2, DDIT4L, DDX19A, DDX19B, DDX25, DDX3Y, DEDD2, DENND4A, DENND6A, DGKG, DGKI, DHRS11, DHX33, DLG1, DLGAP1, DLL3, DLX5, DMD, DMRT2, DMRT3, DNAAF19, DNAAF9, DNAI2, DNAJA1, DNAJA3, DNAJC17, DNAL4, DNTTIP2, DOC2A, DOK1, DPYSL3, DRC9, DRG2, DUS1L, DUSP10, DUSP22, E2F5, EBF4, ECI1, ECRG4, EDARADD, EDEM3, EEF1AKMT3, EEIG2, EFHC1, EFHD1, EGFR, EHD4, EID2B, EIF2B5, EIF3D, EIF3G, EIF3K, EIF4EBP3, EIF4G1, EIF5A2, ELAPOR1, ELMO1, ELOC, ENKUR, ENOX1, ENTREP1, EPC1, EPSTI1, ERBB2, ERC1, ERCC6, ERH, ERI2, ERO1A, ESRRG, ESYT2, ETNK2, ETV2, ETV3, EVX1, EXOC3, EYA2, EYA3, F2R, FAM110C, FAM110D, FAM117B, FAM13B, FAM167B, FAM178B, FAM193B, FAM20B, FAM234A, FAM241A, FAM32A, FAM43A, FAM81A, FASTKD4, FBP1, FBXL2, FBXL7, FBXO21, FBXO27, FBXO6, FERD3L, FERMT1, FGFR4, FGR, FIS1, FLNC, FLYWCH2, FOXF2, FOXRED2, FPGS, FRMD5, FSTL1, GAA, GABRB1, GABRB2, GABRD, GADL1, GARIN5B, GCOM1, GDF15, GDF9, GFM2, GID4, GIGYF2, GINM1, GJB2, GLB1L2, GLDC, GLG1, GLO1, GLOD4, GLT8D1, GLYCTK, GMPR, GNAL, GNAO1, GNB4, GNB5, GNG8, GNPDA1, GOLPH3, GPNMB, GPR135, GPR157, GPR160, GPRASP3, GRAMD2B, GRID2, GRIN2B, GRM1, GSDME, GSTO2, GTF2B, GUCD1, H1-1, H2AC14, H2BC14, H2BC3, H3C1, H3C3, H4C1, H4C2, HABP4, HACD4, HADHA, HAS3, HBS1L, HDAC6, HDLBP, HECA, HECTD2, HERC3, HES3, HEYL, HIF3A, HIPK4, HLA-DOA, HLCS, HLTF, HMCES, HMGCS1, HMGN1, HOXA11, HOXA13, HOXB3, HOXC13, HOXD10, HPCA, HRC, HS1BP3, HSCB, HSD17B14, HSP90AB1, HSPA9, HTR1A, HTRA1, HUWE1, HVCN1, HYCC2, HYKK, IFNAR2, IFNLR1, IFT172, IFT25, IL13, ILF2, IMMP1L, IMPA1, IMPDH1, INCA1, INHA, INSL6, IQCE, IQSEC1, IRAK1BP1, ISM1, ITGA8, ITGB4, ITGB5, ITPK1, IVD, JADE1, JAG1, JAM3, JMY, JPT1, JRKL, JTB, KANK1, KAT2B, KAT7, KBTBD4, KBTBD6, KBTBD7, KCNB2, KCNH1, KCNK5, KCNK6, KCNQ2, KCNQ4, KCTD21, KDM1A, KDM2B, KDM4B, KHDC1, KIFC2, KLC4, KLHL11, KLHL23, KLHL32, KLK13, KLK4, KNSTRN, KRABD5, KRTCAP3, KSR2, L3MBTL1, L3MBTL2, LAMC3, LAP3, LAS1L, LASP1, LATS2, LBR, LCMT1, LETM1, LHX3, LHX8, LIFR, LIG4, LIMS2, LLGL2, LMAN1, LMAN2L, LMBR1L, LRFN5, LRP4, LRRC27, LRRC42, LRRN2, LRRN4, LSM2, LSM3, LTBR, LUC7L2, MACF1, MACIR, MAFF, MAN1B1, MANBAL, MAP1LC3A, MAP4, MAP4K1, MAP7D2, MAPK1, MATN3, MB21D2, MBTD1, MCAM, MCTS2, MDM2, ME2, MEAF6, MED12, MED15, MED17, MED18, MED21, MED24, MED29, MED8, MED9, MEGF10, MEN1, METTL1, METTL22, MFAP2, MFF, MFHAS1, MFN1, MGMT, MICU3, MIEF1, MIF4GD, MIMS2, MINDY3, MIXL1, MLEC, MLPH, MMP11, MOB4, MOCS2, MOSPD3, MPC1L, MPV17L2, MRGPRF, MRI1, MRM1, MRM3, MRPL33, MRPL34, MRPL42, MRPS12, MRPS27, MRPS31, MRPS9, MSN, MSX2, MTCL3, MTHFD2, MTIF3, MTMR12, MTMR9, MTOR, MTSS1, MTTP, MXI1, MYCBP, MYZAP, NAA38, NAA40, NABP1, NANP, NAPB, NBPF1, NDN, NDUFA2, NDUFA9, NDUFB3, NDUFS1, NDUFS3, NECAB1, NEDD4L, NEFL, NEFM, NEIL1, NEK4, NETO2, NEXMIF, NFKB2, NFKBIB, NFYC, NIPAL4, NIPSNAP2, NKIRAS2, NOG, NOL9, NONO, NOP2, NOX5, NPB, NPBWR1, NPY1R, NR1H3, NR2C2, NRCAM, NRROS, NSFL1C, NTRK3, NUBP1, NUDCD1, NUDT10, NUDT19, NUDT6, NUDT9, NUP58, NUS1, NXPH2, NXPH3, OBSL1, OCA2, OCEL1, OCIAD1, ODF2, OTUD3, OTUD7B, OXCT1, OXGR1, P4HA2, PABPC3, PACC1, PADI2, PAF1, PAIP1, PAK2, PALB2, PALM, PAMR1, PANK2, PAPLN, PAPOLA, PAPSS1, PAPSS2, PARD3, PATJ, PAX3, PAXBP1, PC, PCCA, PCDH17, PCDH8, PCDHB12, PCDHB16, PCDHB5, PCF11, PCGF6, PCNA, PCSK5, PCTP, PDCD4, PDE4B, PDE4D, PDE6D, PDE8B, PDGFB, PDHA1, PDHB, PDIA6, PDIK1L, PDLIM2, PDLIM7, PEAR1, PEX11A, PGAM5, PGGHG, PHACTR3, PHETA1, PHF14, PHF7, PHOSPHO1, PHOX2B, PIGZ, PIK3CG, PIP5K1B, PIP5K1C, PIP5KL1, PKHD1L1, PKN2, PKP1, PKP3, PLA2R1, PLCB1, PLEKHF2, PLEKHM3, PLEKHN1, PLGRKT, PLK1, PLPBP, PLPP3, PLSCR4, PLXNA4, PNPLA4, POGK, POGLUT1, POLDIP3, POLQ, POMP, POU4F3, POU6F1, POU6F2, PPA2, PPARD, PPIB, PPIE, PPP2R5B, PPP2R5C, PPP3R2, PPP4C, PPP4R3A, PRAC1, PRAC2, PRDM11, PRDM13, PRELID3A, PRKAR2B, PRKCZ, PROK2, PRPSAP1, PRR7, PRSS21, PRSS3, PRTG, PSAT1, PSMC1, PSMC6, PSME4, PTCD2, PTCD3, PTCHD4, PTDSS1, PTER, PTGER2, PTGFRN, PTHLH, PTPRS, PUS1, PUS3, PWP2, PYGL, RAB21, RAB22A, RAB29, RAB31, RAB42, RAB6A, RABIF, RAC1, RACGAP1, RAD17, RAD23B, RAD51D, RAD52, RAD9B, RAMAC, RAP1GAP, RAPGEF3, RAPGEF4, RASGEF1C, RASGRP1, RBBP7, RBFA, RBFOX1, RBM28, RBM4B, RBM5, RBP7, RBSN, RCAN2, RCSD1, RELN, RETREG3, REXO1, RFX2, RGS7, RGS9, RHEBL1, RHOD, RHOT1, RHOV, RIMKLA, RIMS1, RIMS4, RMP64, RNASEH2B, RNF114, RNF138, RNF144A, RNF146, RNF185, RNF187, RNF4, RNF7, RNPEP, ROR2, RORA, RPAP1, RPL10A, RPL14, RPL22, RPL38, RPL39L, RPL6, RPL7A, RPRML, RPS14, RPS16, RPS6KB2, RRAGA, RRM2B, RTBDN, RTCB, RUFY2, RUVBL1, SAC3D1, SAMD12, SATB2, SCAMP1, SCAMP4, SCAMP5, SCAND3, SCARF1, SCMH1, SCML2, SCN3B, SEC14L1, SEC24B, SEC62, SEL1L, SEMA7A, SENP2, SERPINE2, SF3B3, SGSM1, SH2B1, SH2B2, SHC3, SHE, SHH, SHOX2, SHROOM4, SINHCAF, SIRT1, SIX3, SKIDA1, SLC12A8, SLC16A12, SLC19A3, SLC22A15, SLC25A2, SLC25A26, SLC25A30, SLC25A32, SLC26A11, SLC27A2, SLC2A6, SLC35D2, SLC35D3, SLC35G6, SLC37A4, SLC38A6, SLC39A9, SLC41A1, SLC43A3, SLC47A1, SLC5A6, SLC6A5, SLC7A7, SLCO5A1, SLIT3, SLITRK1, SLU7, SMARCA4, SMG8, SMIM10, SMIM19, SMPD4, SMYD2, SND1, SNRNP200, SNRPA, SNX31, SOCS4, SOD1, SORBS1, SORBS3, SORCS3, SOX14, SOX15, SP8, SP9, SPACA1, SPATA20, SPCS1, SPECC1, SPESP1, SPG11, SPIN1, SPINT2, SPN, SPPL2B, SPRED2, SPTBN4, SPX, SRI, SRP19, SRRM1, SRRM3, SRSF10, STAM, STAT3, STMN2, STMP1, STRN, STX18, STX2, STXBP3, STYXL1, SUCLA2, SUDS3, SUMF2, SUPV3L1, SWAP70, SYAP1, SYBU, SYNE1, SYT17, SZRD1, TAC4, TAF11, TAF13, TAF3, TAMM41, TAOK3, TATDN1, TBC1D25, TBCCD1, TBX21, TBX5, TCAF1, TCEA2, TCF19, TCHH, TCHP, TDRD10, TDRP, TET2, TFAP2D, TGIF2, TGM2, THNSL1, THNSL2, THOC1, THPO, TICRR, TIMM50, TIMP2, TIPIN, TIRAP, TKTL2, TLCD5, TLK1, TM2D1, TM2D2, TMEM101, TMEM14A, TMEM178B, TMEM183A, TMEM196, TMEM219, TMEM230, TMEM245, TMEM25, TMEM263, TMEM39B, TMEM53, TMEM61, TMEM62, TMEM94, TMIE, TMTC4, TNFRSF1B, TNKS, TOB2, TOX3, TP53INP2, TRAP1, TRAPPC9, TRIB3, TRIM13, TRIM7, TRIP13, TRIP4, TRPC4, TRPM4, TRPM7, TSKS, TSNAX, TSPAN33, TSSK2, TSSK6, TSTD2, TTC17, TTC39B, TTLL11, TTPA, TTPAL, TUBA8, TULP3, TXNL4A, TXNRD1, UBA52, UBE2E1, UBE2Q2, UBE2S, UBE2V1, UBE2V2, UBL7, UBR5, UBXN2B, UCHL5, UCK1, UCP1, UGP2, UHMK1, UNC50, UNC80, UNC93B1, UNG, UNK, UPB1, UQCRQ, USP35, USP39, VGLL4, VPS29, VPS4A, VRK1, VSTM2L, VWA1, WARS1, WDR13, WDR17, WDR19, WDR35, WDR45, WDR5B, WDR93, WIPF3, WNT5B, WWC1, WWP1, XRCC2, YWHAE, ZBBX, ZBED4, ZBTB20, ZBTB3, ZBTB4, ZC3H3, ZC3HC1, ZC4H2, ZCCHC10, ZCCHC8, ZDHHC13, ZFAND2B, ZFP37, ZFP42, ZFP69B, ZFTRAF1, ZFYVE19, ZMYM1, ZMYND19, ZNF107, ZNF132, ZNF14, ZNF208, ZNF211, ZNF212, ZNF229, ZNF235, ZNF239, ZNF266, ZNF276, ZNF281, ZNF284, ZNF329, ZNF354B, ZNF37A, ZNF382, ZNF385B, ZNF420, ZNF491, ZNF497, ZNF518A, ZNF518B, ZNF526, ZNF529, ZNF540, ZNF548, ZNF568, ZNF586, ZNF595, ZNF605, ZNF611, ZNF615, ZNF622, ZNF644, ZNF668, ZNF669, ZNF69, ZNF707, ZNF718, ZNF727, ZNF740, ZNF771, ZNF778, ZNF783, ZNF790, ZNF793, ZNF804A, ZNF808, ZNF829, ZNF83, ZNF84, ZNF850, ZNF875, ZNRF2, ZRSR2

Column: 1868-7083-6-18-S6.xlsx-S_5-Unnamed_3
Caption: only, the CGI shore only, or both in PC tissue, 527 genes (Additional file **6**)  Additional file 6: Table S5PC-related hyper-DMRs and the involved genes that were affected via both CGIs and CGI shore  Click here for file
Genes (474): A4GALT, ABCB4, ABCC8, ACAN, ACSS3, ACTR3C, ADAM33, ADAMTS12, ADAMTS18, ADAMTS3, ADAP2, ADCYAP1R1, ADD2, ADGRL4, ADPRH, AEBP2, AGBL4, AIP, ALPL, AMN, AMOT, AMPH, ANKRD33B, ANKRD34C, ANKRD45, ANKS1B, ANOS1, AP3B2, AP5B1, APC2, APCDD1L, ARHGAP4, ARL9, ARMC2, ARPP21, ASCL1, ASCL4, ASTN1, ATP6V0C, B3GAT1, B4GALNT1, BANK1, BASP1, BCAT1, BCOR, BDNF, BEND6, BMPER, BNIP3L, BRINP2, BRME1, C12orf42, C14orf39, C1QL1, C1orf21, C1orf87, CABLES1, CACNA1A, CACNB2, CADM2, CBX7, CC2D1A, CCDC136, CCDC169, CCDC169-SOHLH2, CCDC181, CCDC60, CD38, CD70, CD8A, CDH13, CDH4, CDH7, CELF2, CELF4, CERS4, CHDH, CHGA, CHRNB4, CHST15, CITED1, CLVS2, CNGA3, CNR1, CNTN4, CNTNAP2, COL12A1, COL6A5, COL9A1, CPLX1, CRHBP, CRYGD, CSMD1, CUX2, CXCL14, CXCL5, CXCL6, DAB1, DBX2, DCHS1, DDX3X, DKK2, DKK3, DMRT1, DNER, DNM3, DOCK2, DPYSL4, DPYSL5, DTNA, DUOX1, DUOXA1, DYNC1H1, EDIL3, EEF1AKMT1, EGFL6, EHD3, EIF4E1B, EMILIN2, EMILIN3, EML1, EPB41L3, EPHA7, ETNK2, EYA4, FADS2, FBXL7, FEZF2, FGF12, FGF4, FIGNL1, FLI1, FLT1, FLT4, FOXE1, FOXI3, FOXO4, FRZB, G0S2, G3BP1, GABRA5, GABRB3, GAS2, GAS7, GATM, GCGR, GCM2, GIPC1, GJA4, GJC1, GLB1L3, GLDC, GLI3, GLS2, GLT1D1, GLUD2, GMPR, GNB4, GNG4, GPC6, GPR150, GPR180, GPR88, GRIA2, GRIA4, GRIN2B, GRP, GSC2, GYG2, H2BC3, H3C12, H3C3, H3C8, H4C4, HCFC1, HCK, HECW1, HERC5, HMX2, HOPX, HOXA11, HOXC11, HOXC4, HOXC5, HOXC6, HOXD1, HOXD8, HPCAL4, HS6ST3, HSPBP1, HTR1B, HTRA1, ID4, IL17RB, IRAK3, IRF8, ISL1, ISLR2, ISM1, JAM3, JPH3, KCNC2, KCND2, KCNE1, KCNH5, KCNJ3, KCNS3, KCTD8, KDR, KIAA1217, KIAA1755, KIF5C, KIRREL3, LAMA1, LAMB1, LAMP5, LAPTM4B, LHFPL3, LHX9, LOXL2, LRCH2, LRFN5, LRIF1, LRRC34, LRRC38, LRRC55, LRRC61, LUZP2, MAFA, MAGI2, MAPT, MATK, MCHR2, MED14, MFAP3L, MKX, MLPH, MMP2, MMP23B, MOGAT3, MSC, MTERF1, MX1, NALCN, NCCRP1, NECAB1, NETO1, NEUROG3, NFU1, NID2, NKAIN4, NKD2, NKX3-2, NLGN4X, NODAL, NOL4, NPAS2, NPFFR2, NPTX2, NPY, NPY1R, NPY2R, NRSN1, NSUN7, NTF3, NTRK3, NUDT11, OCA2, OLIG3, OPRM1, OTOP1, OTX2, PALM, PAQR9, PARP15, PAX3, PCDH10, PCDHA8, PCDHB11, PCDHB13, PCDHGB4, PCDHGB5, PCDHGB7, PCSK2, PDE3A, PDE4B, PDE8B, PDGFRA, PDSS2, PDZRN3, PDZRN4, PEAR1, PGR, PHACTR3, PKIA, PLA2G7, PLD5, PLIN2, PLPPR1, PLPPR5, PLXDC2, PLXNA4, POM121L2, POU3F2, POU6F2, PPIL6, PPM1N, PPP1R16B, PRAC1, PRAC2, PRDM5, PRR16, PTCH2, PTGFR, PTH2, PTPN14, PTPN5, PTPRJ, PTPRN, PTPRT, PUF60, PYDC1, QRFPR, RAI2, RASIP1, RASSF1, RAX, RBBP7, REPS2, RET, RGPD3, RGPD4, RIBC1, RIMS2, RNF150, ROBO1, RPRM, RPS6KA6, RRAD, RSPH1, RSPO1, RSPO4, RTKN, RTN2, RUBCNL, RUNX1T1, SALL3, SAMD3, SARM1, SCAND3, SCARF2, SDR42E1, SEMA4F, SEMA6A, SEMA6D, SFRP2, SGCB, SH3KBP1, SHANK3, SHD, SHISA3, SHISA7, SHISAL2B, SHROOM2, SIX6, SLC24A4, SLC26A4, SLC2A2, SLC32A1, SLC60A1, SLC6A20, SLC6A5, SLC9A3, SLCO4C1, SLIT1, SMC1A, SMIM11, SMIM15, SMPD2, SNAP25, SNCB, SNTG2, SOWAHB, SOX21, SPEG, SPON1, SPSB4, ST6GALNAC5, ST8SIA4, STMP1, SUPT7L, SV2C, SYCP2L, SYN3, SYNDIG1, SYNJ2, SYPL2, SYT6, SYT9, TAC1, TACR1, TAFA5, TBCD, TBL1X, TBX1, TBX18, TCEAL1, TCEAL3, TCEAL4, TCERG1L, TCF15, TFAP2B, THBD, TIGD7, TIMP2, TLX1, TMEM132E, TMEM176A, TMEM176B, TMEM187, TMEM196, TMEM200A, TMEM47, TMEM74B, TMTC1, TNFRSF8, TRAM1L1, TRPA1, TSHZ3, TSPAN13, TSPAN2, TTYH2, TXNDC5, TXNRD1, UBE2E2, UCHL1, UNC5A, UTF1, VAT1L, VGLL2, VIPR2, VPS13D, VSNL1, VTN, VWCE, VWDE, WNT3A, WNT5A, ZDBF2, ZFP28, ZFP82, ZNF132, ZNF141, ZNF177, ZNF211, ZNF215, ZNF264, ZNF287, ZNF331, ZNF382, ZNF415, ZNF43, ZNF470, ZNF529, ZNF549, ZNF583, ZNF703, ZNF729, ZNF75A, ZNF783, ZNF793, ZNF804B, ZNF814, ZYG11A

Column: 1868-7083-6-18-S10.xlsx-S_9-Unnamed_3
Caption: DMRs; 111 genes (Additional file 7: Table S6) were hypermethylated in a CGI alone (**10**)  Additional file 10: Table S9PN-related hyper-DMRs and the involved genes that were affected via CGIs alone  Click here for file
Genes (47): ADGRL2, ANKRD18B, ANTXR1, ARHGAP20, CALY, COLEC12, CRIP1, DMRT2, ELAVL3, EMX1, EMX2, EPHA6, EPHX3, FAM181B, FGF3, FOXC2, FOXL1, GIT1, HCFC1, HIC1, HOXB13, IRS2, IRX4, KCNK12, KCNK3, KLF2, KLHL17, LEF1, MIPOL1, MYO1C, NALF1, NDRG4, NOC2L, NRG1, OLIG1, PALM, PAX6, PHLDB1, PLPPR1, PLXNA4, PTTG1IP, SCO2, SVEP1, TEDC1, TMEM187, ZFPM2, ZXDA

Column: 1868-7083-6-18-S20.xlsx-S_19-Unnamed_1
Caption: of the primers utilized in this study are listed in Additional files 19 and **20**  Additional file 20: Table S19BSP, MSRE-qPCR, and MSP primers used in this study  Click here for file
Genes (31): ADAMTS20, ADCY8, AGAP2, BUB3, CIRBP, CNMD, DLX2, DLX4, ELAVL2, EMX1, EN1, EOMES, IRX1, NPR3, PENK, PEX5L, PITX2, PKP3, PRDM14, PROC, SIM2, SOX1, TBX15, TBX5, TCAF1, TFAP2C, TRADD, TRPC6, VSTM2B, VSX1, ZNF729

Column: 1868-7083-6-18-S7.xlsx-S_6-Unnamed_3
Caption: hypermethylation (in the CGI only, the CGI shore only, or both) in PC tissue, 52**7**  Additional file 7: Table S6PC-related hyper-DMRs and the involved genes that were affected via CGIs alone  Click here for file
Genes (94): ADAMTS2, ADCY1, ANKLE1, ASCL2, BCOR, BDNF, C1QL2, CBLN2, CCND2, CDH11, CDK5R2, CHAT, CPLX2, CRMP1, CUX2, DISP3, DLX1, DLX2, DLX5, DOK6, DUOXA2, DUSP9, EBF2, EDIL3, EGR2, EN2, FAM43B, FLI1, FOXB2, FOXD3, FOXF1, GAD1, GATA2, GFI1, GFRA2, GRIA2, GSX1, H2AC25, H2BC26, H3C8, HAND1, HAS3, HELT, HMX1, HMX3, HOXA11, HOXB5, HOXC12, HOXC9, HS3ST3B1, INSM2, IRF4, ISLR2, KCNA4, KCNC3, KCNJ12, KCNN2, KCNQ5, LHX2, LRRC3B, LTK, MRPL36, NDUFS6, NETO1, NKX2-1, NTF3, ONECUT1, PAX2, PDE10A, PDE4C, POU3F3, PRMT8, RASGRF1, RGS20, RPL28, RUNX1T1, SLC5A5, STC2, TAFA5, TBR1, TBX2, TFAP2A, TLX2, TMEM132E, TMEM238, TOX2, TSHZ3, TUNAR, UCK1, ULBP1, UNC13A, UNCX, WNT5A, ZNF354A

Column: 1868-7083-6-18-S9.xlsx-S_8-Unnamed_3
Caption: the hypermethylated genes and sites of hypermethylation in PN tissue, 333 genes (Additional file **9**)  Additional file 9: Table S8PN-related hyper-DMRs and the involved genes that were affected via both CGIs and CGI shores  Click here for file
Genes (293): ABHD15, ACAT2, ACKR3, ACP5, ACTL10, ACVRL1, ADGRA2, AFAP1L1, AGTR1, AHNAK, ALKAL2, AMER3, ANKK1, ANKRD65, AP1M2, ARK2C, ARMCX4, ARNT2, ASIC2, ATP5ME, ATP9B, ATXN7L1, B3GALT4, BAALC, BCKDK, BEX3, BIK, BOK, BRSK2, C11orf91, C18orf32, C1QTNF2, C7orf57, CABP7, CARD10, CAVIN3, CBLC, CBLN1, CBS, CCDC144A, CCDC3, CD1D, CD320, CDC42BPG, CDC42EP1, CDH15, CDH23, CDPF1, CELF4, CES2, CFAP251, CHL1, CHST14, CHTOP, CIAO2B, CLDN10, CLEC11A, CLIP3, COL9A2, CPLX2, CPNE5, CR2, CRHR2, CRISPLD1, CST6, CYB561D2, CYP4F22, DECR2, DENND6B, DEPDC7, DLG3, DLX6, DNAH9, DNAJA4, DOCK3, DPP10, DYSF, ECI1, EFCC1, EFEMP1, EFNB2, EGFR, EMILIN3, ENG, ENPP1, EPHX3, EPN2, EPO, ESRP1, FAM114A1, FAM181B, FBLN2, FBN1, FBXL14, FGR, FOLH1, FOXL2, FOXL2NB, FOXO3B, FRMD3, FRY, GDF10, GPR39, GPR83, GPRASP1, GRM2, H4C12, H4C9, HAPSTR1, HEATR3, HHIPL1, HLA-F, HLCS, HNRNPH1, HOXC10, HPDL, HS3ST4, HYDIN, ID1, IGSF10, INSYN2A, INTS10, ITGA5, KANK3, KATNAL2, KAZN, KBTBD6, KCNC4, KCNE3, KCNJ12, KCNMB3, KCP, KDM2A, KIAA1549, KLHDC9, KLHL14, KRT19, KRT7, LAMP1, LARP6, LFNG, LHX4, LIPG, LMTK1, LRAT, LRFN2, LRRC73, LTBR, LY6E, LYPD1, LZTS3, MAOB, MAP10, MAPK8IP1, MARCKSL1, MATCAP1, MCF2L, METTL27, MFSD2A, MPDZ, MRPL43, MSN, MT1G, MT1H, MTCL2, MTNR1A, MZB1, NACC2, NCS1, NDUFV3, NEDD4L, NES, NFASC, NFKBIE, NFYB, NGB, NLGN1, NOL4L, NPAS2, NPRL2, NPY5R, NRARP, NRXN3, NTRK1, NYAP1, OLFM1, OPRD1, OSMR, OTOP2, P2RX2, PACSIN3, PATJ, PDLIM4, PEX10, PGD, PHACTR2, PHETA2, PIEZO1, PLEK2, PLPPR4, PNMA8A, PODXL2, POFUT2, POLR2M, POTEH, PPP1R1B, PRDM7, PRDM8, PRNP, PRSS3, PTCHD4, PTGER1, PTH2R, PVALEF, RAMP2, RARA, RGS17, RHBDF1, RIN3, RIPOR2, RIPPLY2, ROBO3, RSPO1, RTL8A, RUSC1, S100A13, SCN5A, SCUBE1, SECTM1, SEMA7A, SH3BP2, SHANK3, SKI, SLC16A5, SLC18A2, SLC1A2, SLC25A29, SLC5A7, SLC7A4, SNX9, SPG7, SPINT1, SPSB4, SQSTM1, SRY, ST8SIA5, STMN1, TAFA3, TBC1D14, TCEA2, TCFL5, TCHH, TDRP, TFAP2E, TFR2, TGFBI, TJP3, TMEM121B, TMEM147, TMEM220, TMEM235, TMEM37, TMEM42, TMEM47, TNFRSF1B, TONSL, TOX2, TP53INP1, TRPC4, TSSK3, TTC22, UBE2V2, UNC80, UNC93B1, UQCRC1, USH1G, USP2, VAMP5, VIPR1, VWA3B, WHRN, WNK4, WNT2, WWTR1, ZBTB42, ZBTB8B, ZC2HC1C, ZCCHC18, ZMYND10, ZNF300, ZNF385A, ZNF513, ZNF599

Column: 1868-7083-6-18-S13.xlsx-S_12-Unnamed_3
Caption: involved in differentiation’ (GO:0000904) and that 383 hypermethylated genes in PN tissue (Additional file **13**)  Additional file 13: Table S12PN-related hypermethylated CGI in gene promoters  Click here for file
Genes (338): ABHD15, ACAT2, ACKR3, ACP5, ACTL10, ACVRL1, ADGRA2, ADGRL2, AFAP1L1, AGTR1, AHNAK, ALKAL2, AMER3, ANKK1, ANKRD18B, ANKRD65, ANTXR1, AP1M2, ARHGAP20, ARK2C, ARMCX4, ARNT2, ASIC2, ATP5ME, ATP9B, ATXN7L1, B3GALT4, BAALC, BCKDK, BEX3, BIK, BOK, BRSK2, C11orf91, C18orf32, C1QTNF2, C7orf57, CABP7, CALY, CARD10, CAVIN3, CBLC, CBLN1, CBS, CCDC144A, CCDC3, CD1D, CD320, CDC42BPG, CDC42EP1, CDH15, CDH23, CDPF1, CELF4, CES2, CFAP251, CHL1, CHST14, CHTOP, CIAO2B, CLDN10, CLEC11A, CLIP3, COL9A2, COLEC12, CPLX2, CPNE5, CR2, CRHR2, CRIP1, CRISPLD1, CST6, CYB561D2, CYP4F22, DECR2, DENND6B, DEPDC7, DLG3, DLX6, DMRT2, DNAH9, DNAJA4, DOCK3, DPP10, DYSF, ECI1, EFCC1, EFEMP1, EFNB2, EGFR, ELAVL3, EMILIN3, EMX1, EMX2, ENG, ENPP1, EPHA6, EPHX3, EPN2, EPO, ESRP1, FAM114A1, FAM181B, FBLN2, FBN1, FBXL14, FGF3, FGR, FOLH1, FOXC2, FOXL1, FOXL2, FOXL2NB, FOXO3B, FRMD3, FRY, GDF10, GIT1, GPR39, GPR83, GPRASP1, GRM2, H4C12, H4C9, HAPSTR1, HCFC1, HEATR3, HHIPL1, HIC1, HLA-F, HLCS, HNRNPH1, HOXB13, HOXC10, HPDL, HS3ST4, HYDIN, ID1, IGSF10, INSYN2A, INTS10, IRS2, IRX4, ITGA5, KANK3, KATNAL2, KAZN, KBTBD6, KCNC4, KCNE3, KCNJ12, KCNK12, KCNK3, KCNMB3, KCP, KDM2A, KIAA1549, KLF2, KLHDC9, KLHL14, KLHL17, KRT19, KRT7, LAMP1, LARP6, LEF1, LFNG, LHX4, LIPG, LMTK1, LRAT, LRFN2, LRRC73, LTBR, LY6E, LYPD1, LZTS3, MAOB, MAP10, MAPK8IP1, MARCKSL1, MATCAP1, MCF2L, METTL27, MFSD2A, MIPOL1, MPDZ, MRPL43, MSN, MT1G, MT1H, MTCL2, MTNR1A, MYO1C, MZB1, NACC2, NALF1, NCS1, NDRG4, NDUFV3, NEDD4L, NES, NFASC, NFKBIE, NFYB, NGB, NLGN1, NOC2L, NOL4L, NPAS2, NPRL2, NPY5R, NRARP, NRG1, NRXN3, NTRK1, NYAP1, OLFM1, OLIG1, OPRD1, OSMR, OTOP2, P2RX2, PACSIN3, PALM, PATJ, PAX6, PDLIM4, PEX10, PGD, PHACTR2, PHETA2, PHLDB1, PIEZO1, PLEK2, PLPPR1, PLPPR4, PLXNA4, PNMA8A, PODXL2, POFUT2, POLR2M, POTEH, PPP1R1B, PRDM7, PRDM8, PRNP, PRSS3, PTCHD4, PTGER1, PTH2R, PTTG1IP, PVALEF, RAMP2, RARA, RGS17, RHBDF1, RIN3, RIPOR2, RIPPLY2, ROBO3, RSPO1, RTL8A, RUSC1, S100A13, SCN5A, SCO2, SCUBE1, SECTM1, SEMA7A, SH3BP2, SHANK3, SKI, SLC16A5, SLC18A2, SLC1A2, SLC25A29, SLC5A7, SLC7A4, SNX9, SPG7, SPINT1, SPSB4, SQSTM1, SRY, ST8SIA5, STMN1, SVEP1, TAFA3, TBC1D14, TCEA2, TCFL5, TCHH, TDRP, TEDC1, TFAP2E, TFR2, TGFBI, TJP3, TMEM121B, TMEM147, TMEM187, TMEM220, TMEM235, TMEM37, TMEM42, TMEM47, TNFRSF1B, TONSL, TOX2, TP53INP1, TRPC4, TSSK3, TTC22, UBE2V2, UNC80, UNC93B1, UQCRC1, USH1G, USP2, VAMP5, VIPR1, VWA3B, WHRN, WNK4, WNT2, WWTR1, ZBTB42, ZBTB8B, ZC2HC1C, ZCCHC18, ZFPM2, ZMYND10, ZNF300, ZNF385A, ZNF513, ZNF599, ZXDA

Column: 1868-7083-6-18-S14.xlsx-S_13-Unnamed_1
Caption: 10 tumor promoters and 5 tumor suppressors among the PN-related hypermethylated genes (Additional file **14**)  Additional file 14: Table S13The effects of PC- and PN-related hypermethylated genes on tumorigenesis  Click here for file
Genes (45): ACKR3, APC2, BNIP3L, CAVIN3, CCND2, CDH13, CSMD1, DKK3, EGFR, FGF3, FGF4, FGR, FLI1, FOXO4, GAS7, GATA2, GFI1, H4C9, HCK, HIC1, HOXA11, HOXC11, IRF4, IRF8, MCF2L, MSN, NKX2-1, NTRK1, NTRK3, PAX2, PAX3, PDGFRA, PDLIM4, PTCH2, RARA, RASSF1, RET, RUNX1T1, SKI, TGFBI, TLX1, TP53INP1, TSPAN13, WNT5A, ZNF331
